Paper: PMC10296880
Gene lists read by software from the paper's tables and supplementary files (Rummagene). Names were converted to human gene symbols, whatever the organism studied; row order is not kept.

Column: diagnostics-13-02047.pdf-7-Gene_Name
Genes (9): CFTR, EFEMP2, ELN, FBLN5, FLCN, LTBP4, SERPINA1, TSC1, TSC2
